Paper: PMC6500966
Gene lists read by software from the paper's tables and supplementary files (Rummagene). Names were converted to human gene symbols, whatever the organism studied; row order is not kept.

Column: CAS-110-1621-s007.xlsx-Sheet1-Unnamed_6
Caption: explore downstream genes of miR‐19a‐5p. We knocked down miR‐19a‐5p by transfecting miR‐19a‐5p shRNA (Figure **S3**)  Click here for additional data file
Genes (299): PXYLP1, WNK1, NUP155, NDNF, CCL4L2, MMP9, FBN1, KMT2E, KIF1B, APOL6, RAPH1, EIF4G3, MME, HEG1, CCSER2, FOSB, PSME4, CDKL5, RECQL, DAAM1, TXNIP, CFHR1, VCAN, CHD8, MMS22L, ANKRD12, ERCC4, CERS6, PIM1, RECK, CCN1, NR4A3, MACF1, EGR1, ZEB2, TCF12, TTC3, FRG2, MYCBP2, AGTPBP1, SCAI, BPNT2, RFX3, PTPRM, CASK, TANC2, KIAA1958, MYO9A, SEC24A, ETV6, MYO5A, NAV1, ATG2B, IQGAP1, ZNF566, CDC42BPA, ROBO1, CENPF, MOSPD2, APBB2, CLEC2B, ZC3H13, WFDC11, DENND3, TPR, GNA15, BLTP3B, NFKBIZ, MAP1B, MED14, TET2, SPICE1, SMC3, FOXO6, FAT1, ZRANB3, ARG2, NF1, KLF12, PDE4D, WDFY3, PTGFR, SIN3A, C5, HIVEP2, TNFAIP3, PRICKLE2, ARFGEF3, PHF3, CNTRL, KCNE2, DOCK7, FXR1, ITPR2, DLGAP5, ZDBF2, SLC2A3, FOXN3, SLC39A10, BNC1, IL1A, DST, CELA2B, IL6, NIPBL, MXI1, PEAK1, RUNX1, ANKRD28, ARHGAP21, SGO2, BHLHE40, NFAT5, CCL20, CYRIA, ANO6, HCAR3, GPC6, CCL3L3, CLMN, UBASH3A, GALNT16, ETS1, MARCHF3, LINGO2, HUWE1, SCAPER, EPB41L5, LRFN5, VPS13A, RALGAPB, SEPTIN10, TUT7, RAI14, PHIP, PCM1, FRG2C, CCDC88A, ZBTB20, ENPP1, MED13L, GAPVD1, MLIP, UTRN, PLK3, NAV2, TOP2A, SEPTIN11, ASAP1, STC1, AKAP12, PJA2, NBEAL1, DCBLD2, ERC2, GNA13, MMP10, LMO2, PRRC2C, ST8SIA4, GLIS3, BCL6, ZFP36L1, KDM7A, PPARGC1A, CLEC3B, FBN2, KMT2A, PSD3, PRKCA, RNF144B, SLC2A14, BNC2, MTSS1, GPR155, ASXL2, KIAA1549L, ELL2, WDR26, SLC1A3, CRYBG3, DIO3, LRCH2, AP2B1, CSF2, OTOGL, UQCC1, SCD, EEA1, NBEA, RARA, TRIP11, ARHGAP5, PI3, EEF1A2, SPOCK3, NR5A2, CEP170, BACH1, TAOK1, CKAP5, RLF, BIRC3, SETBP1, GPR158, ZEB1, HIF1A, ANLN, ARID5B, SLCO4A1, ZC3H6, MARF1, BLZF1, BUB1, HES7, BNIP3L, HELZ, PTGS2, ANK3, LTN1, OAS2, DLC1, ASAP2, GALNT5, TENM2, XPR1, TMEM106B, EPG5, UBR4, TRIM9, CHGA, BCL2A1, GREB1, OR51B5, DNAJC13, NHS, MS4A2, SBF2, BOD1L1, VLDLR, SLC8A2, SMC2, OPA1, NBAS, BRWD1, USP9X, RFC1, FGFBP2, BBX, CDK19, INTS6, FAM117B, SOX10, UBR5, CCL3, PROK2, HERC1, DENND4C, DYNC1H1, CDKN1C, NR3C1, TAB2, PRDM2, RFX7, SYNE1, CLIP3, MKLN1, UBE4A, PRDM1, TLR2, ZNF318, OR6Y1, SCAF11, ATP7A, OR11H12, ANAPC1, ZFC3H1, RAB3B, RBBP4, EHBP1, TMPRSS15, CPD, FAM13A, SRGAP2, HOXB9, DDX60, FAT4, KLF7, AHNAK, MAMLD1, KTN1, COL12A1, AKAP11, PCDHGA9, SKIC3, STON1, EGFR, PRKDC, USF3
